Paper: PMC12443804
Gene lists read by software from the paper's tables and supplementary files (Rummagene). Names were converted to human gene symbols, whatever the organism studied; row order is not kept.

Column: Table4.xlsx-Sheet1-ADNP
Genes (24): AKR7A2, BFAR, CAPRIN2, CCRL2, CIAO3, CLCN7, CLDN5, EVA1B, FADS2, GPR27, HEXB, KRI1, LPCAT3, LXN, MEFV, NIF3L1, PARD6A, PDE8A, RPS6KC1, TENT5A, TMEM14B, VPS35, ZNF12, ZNF586
